Source: Rummagene, which extracts columns of genes from supplementary tables. Genes are given as human symbols even where the study used another organism, and not in the table's order.

Genes (1623): CYB5R3 CCT6A MYH14 CD5L F12 G3BP1 LARS2 HNRNPH1 PCNA TPD52L2 FKBP11 SERPINA4 STOML2 HNRNPK RPS15A APMAP ECHDC1 RARS1 TSLIG3B GJA1 XRCC6 SCAMP4 RAB32 SELENOP MCM5 PECR PA2G4 ZW10 CCDC137 IDH3G BSCL2 YWHAE RAB12 HNRNPF PGLYRP2 RPS25 ZNF207 UBAP2L PDIA4 SF3B3 SPNS1 ARHGAP1 LRP1 TBC1D15 LARP1 SERPINA7 CTSB HADH VTN SEC61B AARS2 ACAA2 C4A DBT ITGB5 ACAT1 DIABLO RPA3 NFS1 USP10 SART1 DHRS7 GCN1 CUL2 SHROOM3 PCBP2 PFKM CTBP1 MICAL2 NDUFA8 PHB2 SERPINH1 EPPK1 ESYT1 NES TXNDC5 SLC35A4 TIMM21 PTRH2 EDC4 CSRP2 PIGBOS1 CDK6 MAML1 RPL27 SELENOO TRIM29 ERAP1 DSTN OCIAD2 CYP27A1 IL17RD LRG1 NPM3 M6PR FIS1 HNRNPD RPS13 CTNNB1 AGT PTGES2 CAT SLC1A4 TIMM44 ACTR2 TMED5 ARL2 LMAN2 KIZ NAT10 CFI ATP6V0A2 PKM JUP DECR2 EIF3J PPA2 AGK ZC3HAV1 CNP AP2M1 GRAMD2B TIMM50 EEF1G BSG SPECC1 EMC3 MRPS35 GNG10 HADHA TUBB ACP2 NDUFB11 NDUFA6 LUC7L2 TP53I11 SRP68 NONO RAB9A NDUFS7 PCBP1 TF TMEM43 DNAJC13 HBA1 ITPR1 CTSC PRKDC YWHAQ VAPB EMC7 SLC25A12 TOMM6 PFKP COPZ1 HDLBP CKAP4 RAN RAB5C ATP5F1C PPIB COA1 FARSB UBXN4 FCGBP CDC5L H1-5 TMSB10 RHOT1 DHX30 REG3A MRPS30 RPS20 ARL6IP5 ITIH1 UFL1 ERGIC2 DCTN3 BID PLEKHO2 BZW2 PSIP1 NUP160 LPCAT1 GET4 ILK ATL3 ATP5PB SDHA RDH13 RRAS2 SLC25A1 ARF6 PRDX6 TGM3 SND1 MSH2 GPX3 RPS11 RPLP1 OSBPL1A RTCB AK2 ECPAS DDX46 AK1 CPN2 RPL10 ANXA6 KATNAL2 GFM2 SSR3 SCAMP2 REEP5 SRSF2 RPN1 SYNCRIP FASN FSCN1 PSMC3 GOLPH3 PYCR2 SUCLG2 ITPR3 PDHA1 ECE1 MRPS2 VMP1 RALA LONP1 GARS1 GGCT EIF6 LRP4 C7 CS HPCAL1 SPCS2 SLC39A14 DERL2 UMPS RPL28 RADIL MVP FLOT2 FKBP8 ALMS1 CHCHD1 BNIP1 RCN1 MRPL2 ARL8A PDIA6 TMUB1 UGDH RTN1 CDH2 ACAA1 TOR1B TMSB4X RPL10A NPM1 JAGN1 GNA13 GOSR2 PGRMC1 PRPF38B UQCRQ PSMC1 PRKCSH PTPN1 ALG2 UTP4 RHOA ERF ADAM9 TMX2 AASS SLC33A1 CHCHD3 APOC3 PSMD12 SRP54 SCFD1 MCU BTD COPG1 PRPF31 PSME2 HM13 DDX1 NOP58 TMX1 SKIC2 TPBG MMS19 HPX VCP IDE U2AF2 APOO NRN1L ADGRE5 FAM120A RPLP2 DAP3 GSTK1 RBM25 CBX3 RAB6A XPO4 TOP1 COX6C NDUFA9 GCAT ANKRD40 TECR STRA6 SRPRA RAB31 SF3B5 PFKL DDX5 RPS17 UBXN1 YIPF3 TRA2B FKBP3 DHCR7 FARSA NDUFA5 LYAR EPHX1 EDF1 ADPGK SRRT TMEM11 CLTA MRPS34 NDUFA10 MRPS7 SNU13 PALS2 KARS1 COMT SCP2 SNRPD3 WARS1 SKP1 PRP4K ALDH3A2 ARMC10 MRPL17 ALG1 SNAP23 LSS PRDX5 CYB5A RPN2 GRHPR A2M MYL6 CD44 DNAJC3 SNRNP40 SACM1L NT5C3A CDIPT RAB7A RPL24 FGG RPL9 PSMD11 CKB HNRNPU EIF4G2 HNRNPUL1 GLS APOL1 TRIM28 LRPPRC RDH11 PLD3 PTGIS ALDH18A1 CTPS1 ISOC2 PUF60 PDIA3 UBR4 VMA21 NDUFS8 SAR1A RPS2 TOMM40 GOLGA5 RPL14 KIF5B TUBB6 HNRNPA0 ECH1 USP6NL RAB5B STX6 CYB5B TRMT61B GNAS HIC2 RUVBL2 BCAM ZNF496 SYNE2 SPRY4 TMEM263 RPS16 RPS14 MRPS5 ABCB7 NUCB1 U2SURP IMMT BZW1 NDUFS2 NEFH LARS1 C4B EIF4H LAMTOR1 ACOT9 GET3 RAP1GDS1 DSG1 DYNC2H1 STK39 DNAJA1 COX5B CTBP2 ZMPSTE24 MLEC ARF5 GBA1 SLC37A4 MGAT2 TFRC DNM1L VMA22 ERP44 SERPINB5 DHRS1 STX4 SOD2 RAB3GAP2 HSPA13 IARS2 TIMCC CPT2 THNSL1 STK11IP CAD DSC1 SYNGR1 CYB5R1 TUBB3 NDUFV3 SF3A1 HSPE1 COPG2 LPCAT3 PRDX1 PRPF40A UQCRB COL6A1 RMDN1 CLU TMED2 RPL22 LCLAT1 BAG6 CCDC47 TMEM126A SCO1 RANBP1 SDHB PKP1 NUP54 TRMT10C COX7A2 OS9 CUX1 SSBP1 NDUFB9 MRPL24 RINT1 COX6A1 APLP2 RPS7 RETSAT PYCR1 NUP98 RAB8A PLIN3 NDUFAF3 NUP205 FADS2 IPO4 SREK1 MTDH GNAI3 ASXL1 CALML3 ERLEC1 CSNK2B CD276 NDUFA12 MYH10 CHTOP B2M DLD DCTN1 GLIPR2 PRKAA1 SERPINA3 TOR1AIP1 PTK7 INPP5K SEL1L NCEH1 PTPMT1 CAV1 RPL37A PSME1 MTA2 PIGS ITM2B PICALM ELAVL1 YKT6 NBAS NAPG SLC25A20 RAB1A PHGDH AIFM2 POLDIP3 NUP155 ATP5F1B NUP93 KCTD9 CALU SRP72 WDR36 TUBB4B PML SRRM1 NDUFB10 UPF1 EIF4A1 MRPS26 RHEB TMEM33 TMEM14C HSPH1 EIF2AK2 ERLIN2 MRPL41 RPS3 ELP4 EIF4G1 FERMT3 GSTP1 EIF3I ARL8B ASS1 YIPF6 MBOAT7 PCK2 ABCE1 ATAD3A NDUFA13 GNG12 PLG CYCS SURF4 NME4 MRPL3 CCT4 ITGB6 TTYH3 ACADVL THRAP3 VAPA RAB1B CCT2 MRPS11 IGSF3 DPYSL3 RPL23A MIF MRPS15 FLNC MTHFD2 SERINC1 ATP5F1D HNRNPL MRPL57 DDX17 SPATA7 COQ6 MRPS6 RPA2 HIP1 IPO5 FKBP15 SEC22B MDH2 PGPEP1 NCCRP1 LMNA PLEC PIGK BUB3 HSPA8 RAB27A AGPAT1 NQO1 MRPL1 ACSL1 IGF2BP3 EARS2 CHERP RBBP4 AP2A1 ACTR1A SF3A3 HDAC2 RPL31 RARS2 PIGU FCN3 RPL35A VDAC2 SMU1 TPM3 GOLM1 MCM7 VAMP7 RTCA HAX1 DPYSL2 MRPL48 DCAKD NPTN CNIH4 MRPL46 SNRNP70 SUGT1 LGALS7 SDF2L1 IPO7 TM9SF4 RANGAP1 FGB TBL2 ACTR3 DECR1 AGPAT4 MRPL13 ODR4 RPL5 ARFIP1 IGF2R AP2S1 NUP35 TRMT112 S100A13 MARCKSL1 PMPCB SF3B2 RAB29 COPB1 GNB2 SERPINE2 KHSRP ATP6V1A NUP188 NDUFB4 COX4I1 ENO1 MMUT STT3B SCARB2 BDH1 ATP2A2 STXBP3 RNH1 DLAT ZNF157 CTSD ITIH4 ILF3 IMPDH2 MAP1B POR RSRC2 HP ARF4 DARS1 CAPZB PPIA STEAP3 PDP1 SEC61G AFG3L2 SLC27A4 EMC4 ATXN2L CDC42 ACAD8 EDEM3 NDUFS4 BLVRA BCAP31 TNPO1 CAP1 FXR1 C1QA MRPS28 ELOC MRPS10 ASPH VCL SLC25A46 CHP1 NCLN COPA KHDRBS1 FASTKD5 VPS13C LMAN1 CNDP1 CLCC1 FABP5 PRPF6 TRIM21 PRDX3 MRPS14 ATP5PD TMED3 MAGT1 RPS3A LGALS3BP CLPTM1 RPL3 NAPA VAT1 GANAB RPS29 CERS2 MTHFD1 SUCLA2 CLPP CAVIN1 ANXA1 C9 TMED9 CPSF6 MRPL40 RPL13 IARS1 MSI2 MRPS9 NPC1 CNOT1 HSPD1 YWHAB MRPS27 PEX13 SEC11A WDR81 HSPB1 TUFM MRPL44 RDH14 CASP14 NDUFAF2 SCRIB TOMM5 CTNND1 CNTNAP1 CRTAC1 TMEM87A GIGYF2 GGH TLN1 SF3B4 ATP5PF SHMT2 SNRNP27 QARS1 MRPL28 G3BP2 GIPC2 SLIRP ERGIC1 PRPF19 NDUFS6 MRPL45 RACK1 SPICE1 L2HGDH COX7C S100A6 RHOT2 TM9SF3 TMEM109 MOGS SYVN1 TPR RPS12 NDUFB5 KLC1 DDX39A RTRAF APOA4 NDUFS1 JCHAIN TMEM205 IDH3B MARCKS NOTCH1 UTS2 MTCH2 VIM BCLAF1 RELB SLMAP RPL13A GALNT2 TOR1A MRPS18B ULK3 LAMC1 HSPA5 RTN4IP1 TMT1A PSMD6 SERPINA6 UQCR10 RAB35 USP39 PRSS3 ACTRT3 ETFB NPEPPS RUVBL1 HYOU1 DDX39B VSNL1 TRAP1 TMEM123 OXCT1 HNRNPM TUBB2A RAE1 ACAD9 SERPING1 PEX14 RPL18A MRPL14 SBSN GFAP PCYOX1 BPNT2 NARS1 TIMMDC1 MFAP1 NDUFA1 PSMD7 ERBIN RPA1 NUP62 OGDH CCDC51 ITPR2 SLC16A1 FASTKD4 HAL NUP107 CYBRD1 CDK1 FAM3C C1RL NT5E F13A1 PPP3R1 B3GAT3 SLC25A5 FIP1L1 HSBP1 SLC25A13 CELF1 NAP1L1 UBQLN1 ATP13A1 TXN SLC35B4 IDH1 MEST KPNB1 SPCS3 TOMM70 KLHL13 ILF2 GPLD1 SPTLC1 FAU EXOC8 GPX4 CCDC9B SNRPF CCT8 XXYLT1 CAPZA2 OSBPL8 FETUB SLC1A5 SRSF5 SLC25A4 ITGB1 SFN ATAD3B DOCK10 CYP20A1 NTPCR MAVS SPRY2 GIPC1 EEF1B2 SAE1 G6PD RNF40 TRIM27 SLC75A1 RAB34 TAP1 AHSG AHNAK2 NSF HMOX2 UCHL1 DLST HNRNPH2 DPY19L3 LGALS1 RBM3 ABCD3 PPOX DES RPS21 HSP90B1 MTHFD1L PSMC2 UQCRC1 RPL11 PIGR CCM2 NDUFB8 NDUFA3 DYNC1H1 APOL2 SLC25A11 PTGR3 FUS UNC45A RPS5 GNAI2 RPL23 OAT HSP90AA1 GFPT1 STX10 ATP2C1 ACO2 GAPDH UGGT1 SSR1 CSE1L HNRNPDL PCLO PSMD4 LGALS3 RAB10 CP RPL27A FAF2 MAT2A HADHB AFTPH MXRA7 AQR FGD6 FLOT1 CARD9 SRPRB ABCG1 TCP1 CIRBP YTHDF2 MRPL15 PGAM5 MALSU1 ATP5F1A PXDN SCD5 NOP56 MTFR1L SERBP1 LRRC59 RPL36 PRXL2A TM9SF2 TIMP3 MRPS21 COXFA4 EMD SNRPA FUBP3 APOB PRPF38A MRPL9 MRPL19 PROS1 PFN1 YWHAG RPS27 RETREG2 MYOF U2AF1 LYPLA2 PAICS MRPL23 SLC2A1 ETFA ATP5MK HGS SKIC8 PRPF4 PARK7 ATP6V1F HK1 RPL21 NT5DC2 RPL32 CRELD1 SLC27A1 RAPH1 KIF7 ZNF608 SERPINF2 AIMP1 NDUFA2 NDUFB1 RCN2 MRPL21 ACSL3 MRPL11 RB1CC1 VPS16 GPT2 TPI1 RAB2A MPV17 TKT BCS1L CPD GART RPL26 RPL19 POLDIP2 DDRGK1 CALML5 SLC12A2 NDUFB6 COPE PSMA5 TOR1AIP2 NDUFS5 ALG5 DENND4A PYGB TM9SF1 HSD17B11 FLNA PARS2 DPM3 RPL38 SCPEP1 PSMD8 PDHB MIA3 RPL35 SHBG EMC8 SFT2D3 PSMD5 ARCN1 PDAP1 PREB LAMTOR5 YBX1 MYH9 GOSR1 ITGA5 CCT7 MOSPD2 TUBGCP2 TMED4 C1QC LAMTOR2 CPSF7 RPL7A TMEM165 AFM TOR2A SNRNP200 GNG2 ERLIN1 ALDOA RPL34 CTNNA2 HDGFL2 AHSA1 ATP6V1E2 SAFB COX7A2L APOE MARS1 ASPRV1 VPS35 PGRMC2 YBX3 PRKAG1 SEPSECS PZP ACADSB PLIN2 RPS18 RPS6 NUP153 CAMLG MYO5C EIF3F EIF3B PURB TPT1 MTG1 LUC7L3 HNRNPR TIMM29 LNPEP AHNAK TEX264 ATP6V1E1 PSME3 RBBP7 SGTA P4HB PELO FN1 HSDL2 HNRNPA2B1 DNAAF5 SLC35B2 RHOG CALD1 ATAD1 OSBPL3 STX7 RPS28 RPL7 RPL6 CAPRIN1 CCT3 ACOT7 C1QB USO1 COA3 PGK1 ALDH1B1 MZB1 QTGAL IQGAP1 POF1B CDHR2 PLAA SETMAR CYP51A1 NOLC1 EEF2 EEF1D H4C1 ECHS1 RAB5A LDAH MSI1 SDR39U1 C1QBP MRPL43 HIGD1A XPO5 XRN2 ERH DSC3 ATP1B3 SCAMP3 MRPL18 MRPL4 NIPSNAP2 ALG11 CYC1 SRSF11 MRPS25 COQ5 DPM1 TTI1 ESYT2 PKD2 MAP2K2 HSD17B12 CCDC90B CFL1 PRDX2 GDAP1 MRPL39 NDUFV2 SLC4A7 TRAM1 SEC63 SRSF9 UFSP2 RHOC RAP1A RAB14 FGA GNA11 HNRNPA3 RPS27L SCCPDH NUMB RTN4 SNX8 APRT EMC2 SYPL1 ITIH3 TTR PTPRA PSMD2 GRAMD1A MTX2 FNDC3A C6 HSP90AB1 HDHD5 NUP133 NUP85 HSD17B10 HCCS PDHX IVD C5 ACTN1 ATL2 ALDH7A1 AIFM1 ATP6V1B2 SSR4 RALB RRBP1 ORM2 APOA1 CTNNA1 CLINT1 DHX9 NINJ1 PSMD14 DHRS7B MCM3 STX12 CAPZA1 MRPL37 TUBB4A NACA LZTR1 IDH3A LRRC8A CNDP2 SERPIND1 FH RFT1 FCGR3A PABPC1 MAIP1 RAB21 NME1 CAVIN3 HMGB1 PSMD13 EFTUD2 XPO1 SMIM20 CD59 SV2A GNAQ SRP9 SLC4A4 ARL6IP4 PPT1 PGP MRPS22 SLC25A3 HPR EPRS1 HSD17B4 DCBLD2 APP PSMD10 LAP3 LDHB CAND1 PIN4 RNF121 NDUFAF4 COX20 MRC2 SEC13 PRKAR2A MMP14 GPX1 TAGLN2 ASAP3 RPL18 KRAS DNAJB11 RPL15 VDAC1 RAB22A RBM17 NDUFA11 SF1 TPP1 CCAR2 CLIP1 APOA2 TMEM230 CDCA5 SRP14 CFH MRPL58 RAB13 RANBP2 NUDT21 SF3B6 HACD3 S100A11 SFXN3 SLC39A7 SEC31A SPCS1 UQCC1 ABCF3 CHMP6 SRSF3 RPS8 MRPL22 MRPL49 MRPL12 FCN2 F2 SQSTM1 PTCD3 NDUFS3 RPS15 LAMTOR4 ACTR1B RPL29 MYO1C ACTN4 ERGIC3 SFXN1 MKKS NDUFV1 CYBC1 SARNP MATR3 MRPL16 SLC30A7 TRIM4 TGM2 OSGEPL1 ATP5PO S100A10 ACOT8 RPL8 NUCB2 NIPSNAP1 C1R ATP2B1 API5 PLS3 HNRNPAB YWHAZ KTN1 USP5 AMBP STT3A HSD17B7 SERPINA5 HARS2 ORMDL3 VAMP3 SNRPD1 PSMC5 TMEM70 HSPA9 BCL2L13 SLC25A24 PSMD3 BTF3 MRPS31 FUBP1 GNG5 SET HECTD3 CD99 HPRT1 SRSF6 SNRPC SERPINA1 SDF2 LBP RRAS GTF2I COX5A SLC12A4 RAB18 RBM14 APOD TMED1 MRPL27 GDI2 MAP4 MCM6 DDX23 OPA1 PRPF8 ALDH2 PSMC6 PPP2R1A STOM EWSR1 DSP ALYREF ABHD17B ASNS RAB3GAP1 GCDH TGOLN2 LANCL2 CAPNS1 TMEM258 EMC1 EIF4A3 OCIAD1 FNBP4 RPS9 IDH2 GRN GPD2 TRABD MCCC1 SFPQ ALDH1L2 CPT1A ATP5ME NAMPT NSDHL ITIH2 UBE2J1 PSMC4 ARL1 COPB2 SRSF1 MRPL47 ITGA2 TOMM20 ACADM SUB1 AUP1 ELMOD2 SRSF7 LPCAT2 LCAT LAMTOR3 RUSF1 RAB4B EPHA2 PON2 DNAJA2 SAMHD1 DCTN2 AIMP2 RPS23 CANX ITGAV C4BPA CFB HSDL1 NNT FAM162A PVR TIMM23 GNPAT SMC1B A1BG BANF1 PSMD1 RER1 SF3B1 PTBP1 ATAD2 LETM1 SLC1A3 SNRPB2 MROH2A HACL2 UQCRC2 RPS24 FBL COQ9 TOMM22 TMEM41B DHX15 RPL12 PRMT1 GALE PC TRIO LDHA PPP1R17 RPL4 TMEM65 ELOB MRPS23 QKI CISD1 MTCH1 RPL30 LPA ACTR10 NUCLEOLIN EIF2S1 SLC3A2 ARFIP2 SCAMP1 COX17 VDAC3 ELOVL1 RPS19 PON1 PCMT1 FSHR CALR ANXA5 LAMB1 PLGRKT TMED10 ACAD10 CLTC SCLT1 TUBB2B MRPL38 AARS1 NIN XRCC5 KNG1 MCM4 C3 RBM10 CLPTM1L HINT2 RBM39 C8B ATXN10 PEX3 DDOST CCT5 ATP1A1 PNPLA8 DNAJA3 ARG1 UQCC2 EIF3L SLC25A6 STRAP PDCD10 DAD1 TARDBP TRIM23 AGGF1 PTGDS ANXA11 SRP19 TMX3 AGPS ALDH1L1 SYNM PRAF2 PRRC1 NDUFA7 CLPX DPY30 SLC7A5
Column: jci-134-177384-s190.xlsx-Membrane_proteins-Unnamed_20

Genes (1600): RAB27A BID OPA1 APOD EMC8 NDUFB6 TMEM205 CLPB EMC3 NOTCH1 KNG1 CSNK2A2 MCU UGDH ANXA11 NDUFS7 DHX30 ERP29 RAB5B RRP12 HYOU1 NDUFB1 ACADSB STXBP3 MRPL12 RPS8 ACSL3 UQCRQ NCLN AARS1 ULK3 NPTN ADPGK LUC7L2 TUFM NSF HARS2 ARPC2 CLTA INPP5K ASPRV1 MTA2 OXCT1 TIMMDC1 MIA3 RPA2 VAPB TRMT61B SRSF11 SNRPA RPS2 MRPS34 ASAP3 ATP5F1B NDUFA2 ABCF3 UQCC2 SERBP1 SPRY4 NDUFA6 PYCR2 CCAR2 STX7 PRPF31 RPL36 EFCAB3 LONP1 HPX COX7C RPS11 MDH2 SGPL1 OAT PRP4K LRRC8A TFAM SELENOP SPATS2L ACADM RPS12 DLST CFB WDR36 F2 ETFB PDHX PGAM5 MXRA7 MRPS21 RPL29 RSRC2 RPL35 MCUR1 SPNS1 FCN3 SHMT2 NCBP2 CYB5B MOGS SF3B4 RPL5 DSC1 ZRANB2 LAMTOR3 STRA6 M6PR EIF3D PLEC HACL2 TMED10 EMC2 ATAD1 NUP54 NNT GSTP1 MRPS10 ITGB8 MRPL4 CHP1 SEC63 PSMD14 REEP5 RER1 ARFIP1 TAP1 TMED1 CYP51A1 TIMM44 TUBB6 APOL1 PLIN3 RPL37A GOSR1 COQ6 SLC7A5 VIM NDUFB10 GARS1 RPL27 HSD17B4 SLC25A1 JAGN1 IGF2BP2 SPTBN5 C1QB MRPS11 MSANTD2 HINT2 SQSTM1 EWSR1 DECR2 EIF4G1 DTYMK SNRPD3 AUP1 MARCKSL1 TIMM23 TTR GPX1 CHMP6 SLC1A3 NUCLEOLIN PABPC1 RRAS2 CNOT1 SEC61B TOMM70 AIFM1 RPS18 IPO4 MRPL48 TM9SF2 APP MLEC TMEM9 YKT6 COA1 CTSC ABCD3 DNAJA2 QARS1 TIMM50 OSBPL3 COPG2 ALDOA HADHA PSMA5 CLU NBAS HDLBP SRPRA COPB1 TRIM21 CFL1 GMPPB SCARB2 DPY30 RPL23A SLC25A4 SDHB ATP1B3 IGSF3 GAPDH TLN1 SLC39A7 RPL26 SURF4 PARK7 ANXA1 PRDX6 CPSF7 LDHB LMAN1 HADHB SPCS2 KTN1 SNRNP70 CLIP1 ARG1 MTCH2 CCM2 CCDC9B PFKL FARSA MAP4 PUF60 NUDT21 HSP90B1 PML FKBP11 TOR1AIP1 MRPS5 YIPF3 ATP6V1B2 SERPINA3 NIN NPC1 LMAN2 NUP188 OSBPL6 KIF5B CPN2 ATP6V1F FARSB TPT1 APOE MCCC2 LARP1 RPL4 SGTA ARL8B IPO7 NDUFB5 TRIM27 PSME2 CLINT1 EIF3J SRRM1 ITGAV LARS1 TRIM28 POR EPPK1 PPIB TECR HSPA5 MRPS26 NDUFS3 DDX39A MRPL3 G6PD TMEM258 DDX46 VTN NOP56 EIF4A3 SLC25A20 RPS7 GRHPR DHRS7B PPP2R1A MBOAT7 SNRNP40 C1R CD276 RBM39 EIF3A AASS NUCB1 IDH3G AFG3L2 SPTBN1 HSP90AB1 TMED5 MRPS15 NDUFA1 SF3B3 LDAH APLP2 PDIA4 RPL13A TMX2 SLC25A13 CAPZB DERA RANBP2 GNG10 STX6 TTI1 PEX14 ATP6V0D1 CYC1 RPL38 ATP5PO TKT PXDN FAF2 GALNT2 AHSA1 PSMD10 TSC22D1 XPO1 ITIH2 SRRT CRELD1 RHOT1 EIF3L TGOLN2 SRP14 CD99 PRDX2 LCLAT1 XXYLT1 SERPINB5 RAB2A TOMM6 SERPING1 JCHAIN TIMCC MMUT COX7A2 EIF3F SNAP29 LRP1 PLAA CAVIN3 TMEM41B PARS2 UQCRB KPNB1 NUP107 DSP YME1L1 CDK1 MTFR1L TPR MRPS18B CTNND1 MEST DARS1 PTGES2 EMC7 SRSF4 PSMA7 MARS1 TMX3 DAD1 SNRPB2 GOLM1 TBL2 HERC1 ALG1 MYH10 NDUFA5 MRPL39 ALMS1 H4C1 PPOX AGPAT3 RPS27 EEF2 PTPN1 RPL14 NRN1L YIPF6 PRPF4 ECHS1 COLGALT1 DPM3 ARFIP2 TMEM263 ANXA5 NDUFA3 KRAS TOP1 ACAA1 MAGT1 TPP1 RPA3 HAX1 TM9SF1 NCEH1 PLEKHO2 LAMTOR4 DDRGK1 CISD1 FBL VPS35 MVP RPL35A SND1 FGG PRDX5 HSD17B10 ALDH2 SRSF7 DHRS1 PSMC3 PCBP1 SERINC1 NTPCR SERPINH1 MRPL1 MSI2 PGRMC2 APOA2 ACAD8 EXOC8 HSPD1 NONO SLC27A1 GOLIM4 VDAC2 NPM3 CDCA5 RPL24 CCDC51 VAMP7 DNAJC13 DAP3 RAD23B AP2M1 CPD RNH1 MOV10 MYH14 FGD6 STOM RPS15 RBM25 HM13 COQ5 P4HB RPS15A AP2S1 SLIRP ITPR2 ACP2 ARF4 SAR1A YWHAZ LMNA NPM1 ACO2 ATP5PD SARNP XPO5 SDHA H1-5 APRT ARHGAP29 FUBP3 RPS19 TGM3 STRAP ACAA2 TRIM4 SERPINA5 RPL18A STX12 PRKAR2A U2AF2 PHB2 MRPL2 RALA RPL11 SNRPC PRPF38B RPS3A CAP1 SCO1 EIF4G2 CCT3 JUP MRPL37 HNRNPA2B1 PRKCSH TF B2M PLIN2 SRPRB PRMT1 SLC16A1 RPL31 CLCC1 BUB3 SEL1L PLGRKT ABCE1 PCBP2 FLNA NUCB2 COL6A1 ACTR1A SPICE1 ARHGAP1 ATAD3A ACOX3 TMEM11 HAL TOMM40 BCAM HMOX2 PDP1 RMDN1 NUP133 CDC5L BCAP31 PTK7 C1QC FNBP4 CERS2 C3 PC IPO5 DOCK10 SFT2D3 FKBP3 NUP160 NAMPT CTBP1 ZNF207 ACTR1B BSCL2 MANBA CYP20A1 MTX2 ELAVL1 ATAD3B WARS1 CFH NDUFB11 VMP1 MRPL19 RPS25 LGALS1 KLC1 MAVS GGCT TNPO1 ISY1 DDX39B CYBRD1 MOSPD2 EEF1B2 NOLC1 ETFA SRP19 ADGRE5 NDUFAF4 IGF2BP3 RAB6A TSLIG3A RAB10 VMA21 RPL8 HSD17B12 MRPL46 ABCG1 POLDIP3 DES SORCS2 RRAS SUGT1 SLMAP ACAD10 COPB2 DERL1 PIGU SART1 MRPL38 RPL3 RPL30 CAPNS1 SELENOO ATP1A1 BCLAF1 CIAO2B TJP1 IDH1 RTN1 FUBP1 CPSF6 MYOF PSMC2 HSBP1 TOR2A MRPL27 PFN1 DDX5 PYCR1 LPCAT1 TUBB4B SLC4A4 GNG5 SCRIB DHRS7 SPRY2 EXTL2 ZZEF1 ABCB7 PKM RAB22A PPT1 SKIC2 HECTD3 ACOT9 RPS20 LNPK SLC12A2 C4BPA ARL1 TOMM22 RINT1 ERLEC1 RAB29 AK1 GNS EIF3E STOML2 ILF2 RPS28 SMU1 PMPCB KDELR2 CALML3 RBM10 ILK EPHA2 HPR RPL22 RPLP1 C1QBP HPCAL1 AHNAK SREK1 HIGD1A RDH11 RAB14 MRPL21 C1QA BAG2 GSTK1 ARF5 DIABLO RHOC ITIH4 LAMC1 TUBGCP2 ATP5F1D PSMD1 TAGLN2 CDC42 NDUFA8 IMMT AMBP SRSF5 COLGALT2 RPS5 AHSG RNF121 PTRH2 GCDH U2AF1 NAPA PDIA3 LPA RPS24 FNDC3A FH CTNNB1 PA2G4 ALYREF DERL2 NME4 GNPAT YWHAH RUSF1 NES PVR NUP62 PRR11 TPI1 SERPIND1 PDAP1 GIPC1 PDF YBX1 ACAD9 RPA1 ZMPSTE24 PRKRA LRP4 TARDBP KIF7 DDX23 DPY19L3 S100A11 RHOG SEC23IP CALD1 UBAP2L MRPS22 ORM2 UBE2J1 SEC61G COX4I1 EPHB1 RFT1 MRPS28 PRPF6 DDOST EIF4E COX20 RACK1 LSS CYCS ESYT1 RPL21 SPATA7 SCLT1 TMEM165 BLVRA HNRNPA0 ALDH18A1 ACBD5 TOR1B PON2 SV2A GOLGA1 MCM3 ASXL1 COX7A2L NDUFAF2 BANF1 ERH GNAI3 RBBP4 DYNC1I2 UMPS RPS14 AK2 MRPS31 UBQLN1 NDUFA13 HSPH1 SYNGR1 SLC35B4 CTSD YWHAG UFL1 RAN SLC25A5 RNF40 GET4 OAS2 CCT7 NOP58 MTX1 HNRNPH2 CYB5R3 STT3B DSG1 NDUFA11 SLC12A9 MSI1 MCM6 FAM162A NDUFB9 SNRPF FLOT1 ATP5F1A RTN4 MRPS6 MRPL24 ATP6V1E1 ACTR3 RB1CC1 CPT2 DECR1 ITGB1 ECE1 RPS16 IDH3B PIGBOS1 RHEB GNA13 DHX15 NINJ1 SSR4 RAB12 RTCA DNAAF5 MRPL49 RDH13 PSMD13 SEC31A BNIP1 SCYL2 SLC4A7 CSNK2B MMP14 ATXN2L HNRNPA3 CTNNA1 RAB3GAP2 STT3A IMPDH2 HSDL1 RAB5A EDC4 PGLYRP2 PTCD3 LUC7L3 MKKS SPTLC1 GNB2 RPS29 ICAM1 ERGIC2 GART ITPR1 DDX1 NDUFB8 GDAP1 TIMP3 RAB8A KARS1 CNDP2 TRIM29 CLPTM1 NDUFS1 SNRNP27 PRPF19 MRPL13 SCAMP3 HGF SRP68 HDGF SYVN1 DSC3 NDUFAF3 SCAMP4 SDF2L1 ALDH1L1 MRPL40 MRPS14 PSIP1 CAPZA2 SF3B6 SNRPD1 SNX8 XAB2 LGALS3BP MAP1B CUX1 MZB1 RPL19 PHGDH LRPPRC GANAB XRCC6 SCAMP1 CDH2 SBSN EEF1G RPS9 HSPA9 SNRNP200 ALG11 UPF1 IQGAP1 LRRC59 NIPSNAP2 UQCRC2 ATP5MK HNRNPL MRPL16 USP10 APOO PSMD5 YIF1A YWHAB MRPL18 TMEM65 PKD2 NDUFV3 YBX3 RPN1 DNAJB11 PELO VMA22 RPS27L EIF2S2 PGRMC1 YTHDF2 HMGB1 BAG6 MYO1C GPX4 F13A1 FGB USO1 ATP2C1 DCTN3 U2SURP TPD52L2 CCT4 ATP5ME SLC1A4 CAND1 DNAJC3 TPM3 TRABD SLC1A5 PSMC5 SEC22B COXFA4 GRAMD2B SLC25A11 TOMM20 DBT RTCB RPS21 SARM1 MRPS2 RAE1 RARS1 DCTN2 STAU1 XRCC5 MRPL22 MRPS30 ATP13A1 C4B ATP6V1E2 PSMD2 NSDHL CCDC137 DHX9 LBP FKBP15 GTF2I ARCN1 TUBB2B NAP1L1 SEC13 MPST RAB9A PRDX1 CARS1 ARL6IP5 COMT COA3 GALE GPX3 HIC2 NCCRP1 RAB21 IARS1 RPL27A DLAT GNAS EMC1 PKP1 LGALS3 CKB CP BSG AIMP1 AGPS SLC39A14 NUP205 ATP6V0A2 COPA HRG ARL8A CALML5 PURB OGDH SFN PECR PDHA1 RNPS1 PRAF2 PRPF8 PSMD11 TMEM109 FCGBP VDAC1 EEF1D MRPS35 SPCS1 ALDH7A1 AFM PRSS3 SERPINF2 KHDRBS1 CHCHD1 SRP9 ATL3 OCIAD2 CNP TMEM106B RRBP1 GFPT1 PCYOX1 SSR1 PRKDC EMC4 PFKP BCS1L SYNCRIP TM9SF3 PLS3 HNRNPUL1 PDIA6 C5 NDUFS8 EIF3B HNRNPR FNDC3B MSH2 PLD3 SF1 VSNL1 GPLD1 HCCS SMC1B PSMC4 TEX264 CALU IARS2 SCCPDH MTDH VAPA OSBPL8 ANXA6 ODR4 ATP5PB CCT5 MARCKS VPS16 LRRC47 IDH3A MRPS7 CAPRIN1 DYNC1H1 NT5E CASP14 SF3B2 SKIC8 SFXN3 RPL18 NIPSNAP1 COX17 SRSF9 KATNAL2 HK1 COX6C MRPS25 IVD SLC30A7 NDUFS5 HBA1 PSMC1 UBXN4 TMSB4X GGH TMED4 APOL2 DBN1 VAMP3 ACTR2 SRRM2 MRPL23 RAB7A TUBB MCM4 ATP5PF PRKAA1 CARD9 CUL2 SYNE2 ATP2A2 PGD NDUFV2 THRAP3 ACOT7 CCT6A AGPAT1 RPL6 RUVBL1 SSBP1 PSMC6 SLC35B2 SLC27A4 AGT TRA2B SEPSECS RDH14 STMN1 CPT1A CLPX NACA AARS2 UTS2 RPL32 SYNM NDUFV1 MPV17 BDH1 CKAP4 TMEM43 EPHX1 GFAP HADH TMSB10 ALDH3A2 PPP1R17 TPBG DCTN1 DPYSL3 SLC75A1 S100A13 EIF3G LETM1 TGM2 PSMD8 VCL CAPZA1 FASTKD4 CTPS1 B3GAT3 EIF6 DCAKD TOR1A SAMHD1 RPS17 COPG1 RPL7 ARL2 ERP44 UCHL1 GLS NDUFB4 ARMC10 EFTUD2 RAB32 BCL2L13 PRKAG1 RAP1A DNAJC11 CHCHD3 HSD17B11 MKNK1 FN1 NT5DC2 YWHAQ RPL7A CFI SET ISOC2 ITGB6 SEC11A CS RPN2 GBA1 EIF3I SRSF2 ELOB RETREG2 LGALS7 NUP98 SF3A2 FSHR ZC3HAV1 C9 A1BG CLPTM1L ALDH1L2 CANX RETSAT GNG12 SF3B5 AGPAT4 HSDL2 RANBP1 HSD17B7 BZW1 FCGR3A HNRNPK TUBB2A SEC16A ACSL1 USP39 S100A6 RPL10 PABPC4 RPS6 MFAP1 RHOT2 RMDN3 ECHDC1 ARHGEF2 PYGB GDI2 LPCAT2 ECPAS ATAD2 AGGF1 SCD5 CISD3 RPS13 PREB TRMT10C TMT1A CAT ALG2 LZTR1 NME1 HSPE1 PSMD3 HGS CCDC47 PLA2G4C PRRC1 GET3 RPL34 ACAT1 EXTL3 HIP1 NUMB L2HGDH PEX3 HDAC2 MRPL44 CYB5R1 TXNDC5 GOSR2 GJA1 SF3A1 FADS2 GLIPR2 RBBP7 RAB5C NDUFS4 SLC2A1 SYPL1 ACTRT3 NDUFS2 FAM3C ERAP1 EIF4A1 STK11IP GCAT CYB5A CNDP1 HNRNPH1 ELOVL1 CCDC90B UBR4 SERPINA7 TMED2 UGGT1 SFPQ DYNC2H1 MRPL58 LAMTOR1 DDX17 VCP G3BP2 ESYT2 RPL23 ITGA5 ZNF830 SLC3A2 RBM17 PTBP1 ITGA2 STEAP3 COX5B CLTC AIFM2 PPIA CALR TAP2 COQ9 NUP35 ITPR3 PON1 SRSF3 MFN2 ATP5F1C GRN PIGK MCM5 ATP5MG ARF6 RPL9 AQR SLC25A3 ECH1 IDE RPL28 TMED9 SLC12A4 DPM1 PTGIS POLDIP2 CBX3 POF1B SRSF1 EIF4H LAP3 CDHR2 SPECC1 NDUFA7 COPE PAICS HNRNPD TMED3 DCBLD2 AIMP2 RPL13 AGK HNRNPU GFM2 DLD GPD2 FAU SCP2 ERGIC1 DNAJA1 RELB MRC2 GOLGA5 CNTNAP1 CYBC1 SUCLG2 HSPB1 GOLPH3 FAM120A RPL15 TRIM23 FLNC FUNDC2 NDUFS6 NFS1 RPL12 G3BP1 SF3A3 MRPL9 PLG UTP4 VAT1 HACD3 DPYSL2 TXN NDUFA10 SLC33A1 ERBIN SDF2 APOB PSMD7 TUBB4A EBP CHERP RALB RPS3 MRPS23 NARS1 PRXL2A CLPP TMEM87A CD5L SUB1 TMEM14C MCM7 TRAP1 MYO5C ALDH1B1 EPRS1 EIF2AK2 MRPS27 AHNAK2 GNG2 TMX1 CAV1 NDUFA9 ACADVL RTRAF COX5A MROH2A RPS23 RCN1 PPIE CSE1L TRAM1 DDHD2 HNRNPM MCCC1 ALG5 H1-10 RUVBL2 TMEM33 SCAMP2 ALDH4A1 FIP1L1 CCT2 RANGAP1 ZNF157 SLC25A12 HNRNPAB ELMOD2 TFRC GRAMD1A PRDX3 RCN2 ACTN4 BZW2 NDUFA12 PSMD4 COX6A1 TUBB3 PROS1 FABP5 MRPL11 RPL10A ERLIN1 MRPL43 LAMB1 FXR1 MRPL14 FASN ENO1 FIS1 GNA11 AP2A1 LARS2 ZNF496 TMEM126A MTHFD1L ITIH1 PSMD12 STX4 FSCN1 CCT8 EMD HP C4A REG3A VDAC3 MRPS9 SFXN1 LDHA NUP93 ERGIC3 LAMTOR5 DNAJA3 EARS2 APOC3 HNRNPF NAPG ANTXR1 NUP155 UQCRC1 MRPL57 IGF2R LAMTOR2 PGK1 NDUFB7 STK39 SRSF6 TP53I11 RAB3GAP1 RAB31 KHSRP SLC25A24 UNC45A PCK2 GIPC2 ASPH MTHFD2 SKP1 FGA TCOF1 QKI KCTD9 TOR1AIP2 PCMT1 MRPL47 PIGS MYL6 A2M SERPINA1 RPLP2 ASS1 MYH9 CDIPT S100A10 CDK6 HNRNPDL TM9SF4 RAB35 SACM1L NUP153 TSLIG3B PPA2 HSPA8 PICALM GNAI2 NUP85 ITGB5 IDH2 SRP72 ATP2B1 OCIAD1 HSP90AA1 FKBP8 FLOT2 TOMM5 SSR3 OSGEPL1 ERLIN2 CNIH4 TRMT112 PSME1 EDEM3 CHTOP AFTPH RAB18 TCP1 PALS2 ATL2 CTSB SCFD1 MATR3 ELOC RAB1B ZW10 PRPF38A GADD45GIP1 ILF3 RAB13 LIMCH1 YWHAE SF3B1 MIF EIF2S1 BTF3 SUCLA2 APOA1 TST SLC25A6 MRPL15 CAVIN1 ADAM9 TMEM123 RHOA RAB34 HDHD5 CD44 PSME3 APMAP PSMD6 ASNS SDR39U1 FUS DSTN PCNA RARS2 MRPL41 GCN1 RAB1A CAD SRP54 PDHB ATP6V1A SPCS3
Column: jci-134-177384-s190.xlsx-Membrane_proteins-Unnamed_25

Genes (362): TALDO1 DNAJC8 KPRP JUP SOD2 GGCT STX12 PARP1 PEA15 AK2 DSTN H4C1 IGFBP5 STMN2 CD14 AHNAK SFN S100A13 RNASET2 NAXE NCCRP1 SERPINA5 SPTBN1 QDPR EEF1G LGALS7 YWHAQ CHI3L1 JCHAIN CBX1 PTMS CFB CFD COTL1 LANCL1 CBX3 PDCD5 PGM1 CDH2 FABP7 CALML5 EIF4B RAN DSG1 SRSF1 H1-2 TAGLN2 PTGDS TKT CA2 PDIA3 HNRNPA2B1 TBCA PSAT1 SUPT5H CALML3 SERPINB1 MAP4 CRKL DSC1 CPA4 SERPINB4 PIP BKGD AZGP1 UBQLN1 MACROH2A1 NEFM NEFL PSMB5 MT3 ANXA5 SLC1A2 HNRNPAB RB1CC1 MAPT LGALS3 SKP1 KRT6B PPIB PRDX3 SUMO2 CA1 FHL1 PRDX6 MANF RDX YWHAG LCN2 ORM2 CSRP1 TGM3 GLO1 C1QB AKR1A1 SERPINB6 ENO2 ALDOA HPX UFM1 S100A4 CST3 FGA GLOD4 RAB7A DDAH2 TGM5 PSMA5 AQP4 HBD INA S100B FABP3 TIMP2 YWHAH CAP1 HINT1 HNRNPK NUCLEOLIN UCHL1 GFAP SERPINA4 CADM4 HBE1 NOP58 VAPA CMPK1 SERPINA2 SELENBP1 B2M LGALS1 SERPINB3 SERPINA1 GSTM3 CAPG BASP1 PKP1 HSPG2 VCL ACP1 HRG SERPINA12 PVALB BID LMNB2 PSMB6 PIGR COL18A1 U2AF2 LDHA UBQLN4 ESD SERPINB12 ECM1 PTPA CAT TMSB4X CA3 CD59 NUTF2 TXN PSMA6 ENOPH1 CPPED1 MARCKS ASAH1 PRDX2 TPPP3 HNRNPD HAL S100A16 AGT S100A11 PHPT1 CHGA FKBP3 PDAP1 S100A8 NEU2 CLIC4 H1-5 EIF6 NPM1 CSTA S100A7A FN1 PITPNA TIMP1 MYDGF YKT6 EEF1A2 CASP14 GDI2 CBX5 ZG16B KRT76 CKB PPIL1 MSN PFN2 OTUB1 TWF2 APEX1 H1-3 DBI YWHAB LAMP2 VAPB KLK6 PUF60 AAMDC FAM3C BCAN EWSR1 ORM1 GMFB RPL23A CHGB VSTM2A HMOX1 SERPINB8 GOT2 MAPRE1 NUDT5 YWHAZ NRGN PRSS3 CBR1 GABARAPL2 DEK SERPINA6 KNG1 CRK FSCN1 PRDX5 PEBP1 PSMA1 CMBL SERPIND1 STS CPB2 RBM8A POF1B PTMA ARHGDIA ACTBL2 ARHGDIB SOD1 BCLAF1 CSTB TXNDC17 NPC2 TWF1 HSPA5 MAP2 HMGN1 HMGA1 CAPNS2 LAMP1 MAP1LC3A MDH1 TPI1 C1QC PUDP LYZ CORO1C GOT1 S100A14 COL1A1 S100A9 CNRIP1 ARG1 SF3A1 ATP5F1A SERPINA3 CNPY2 NUCKS1 TAGLN SH3BGRL IGFBP2 S100A1 CHI3L2 MDH2 RNASE1 RACK1 A2ML1 YWHAE RPLP2 CBR3 CTNNB1 FKBP2 LGALS3BP SPARCL1 DCD CST6 CLIC1 CAPN1 FKBP1A SBSN GBE1 ANG CTSD GPX3 S100A7 PGLS LMNA APOD UBE2I GM2A PPBP HBB ANXA1 LMNB1 VTN CNN3 GSDMA HSPB1 PITHD1 ZRANB2 CRYM ALOX12B APOA4 MARCKSL1 NUDC RBP1 BLMH LRG1 DSP SCRN1 PPP1R14B HDGF PSAP HMGB2 GGH DDAH1 IGFBP7 ACYP2 HAGH ALYREF PEBP4 TGM1 BLVRB ITIH4 UBQLN2 S100A6 GRB2 THY1 RBP4 GSTP1 CLTB CTSB RANBP3 HSPD1 CTSH SERPINB7 GPX4 PCMT1 CAMP LTF PARK7 THRAP3 PKM
Column: jci-134-177384-s191.xlsx-proteinGroups_cleaned-Unnamed_4; jci-134-177384-s191.xlsx-proteinGroups_cleaned-Unnamed_59; jci-134-177384-s191.xlsx-proteinGroups_cleaned-Unnamed_82; jci-134-177384-s191.xlsx-proteinGroups_cleaned-Unnamed_89

Paper: PMC11473152 (part 4 of 4)
